Paper: PMC12376738
Gene lists read by software from the paper's tables and supplementary files (Rummagene). Names were converted to human gene symbols, whatever the organism studied; row order is not kept.

Column: 12014_2025_9554_MOESM5_ESM.docx-0-Gene_name
Genes (26): ABCB1, ALDOA, ANXA5, ANXA6, AQP1, CDC42, CHMP2B, CNP, DPP4, EEF2, EHBP1L1, EZR, GNAS, GSR, GSTA1, MDH1, MME, NAPA, PDZK1, PRDX1, PROM2, RAB11A, S100A6, VAT1, YWHAG, YWHAZ
